Paper: PMC5010893
Source: Rummagene, which extracts columns of genes from supplementary tables. Genes are given as human symbols even where the study used another organism, and not in the table's order.

Column: evw156.nxml--Parent_Gene
Caption: of the 46 CGIs were 5′ CGIs of human-specific retrocopies (fig. 1a and b, **table 1**)  List of 16 Human-Specific RetrocopiesGCSHC1orf106TMEM183AZNF322RALGAPA1RPS28UHRF1RPL18ARBM8AH2BKPHKA1EIF3FBMPR1AAK4NovelNUS1
Genes (15): RPL18A RBM8A H2BC12 TMEM183A GCSH RALGAPA1 ZNF322 PHKA1 NUS1 BMPR1A AK4 UHRF1 INAVA RPS28 EIF3F

Column: evw156.nxml--Host_Gene
Genes (8): FSD1L DCAF6 C14orf39 HSF2BP PDE3A PFN2 SLC9C1 TXNRD1
